Paper: PMC7874163
Source: Rummagene, which extracts columns of genes from supplementary tables. Genes are given as human symbols even where the study used another organism, and not in the table's order.

Column: fimmu-11-623691.nxml--Cytokine
Caption: implicated in the modulation of intestinal inflammation and clinical symptoms of IBD (29, 30) (**Table 2**)  Selected key cytokines in inflammatory bowel diseaseIL-1IL-6IL-10IL-13IL-12, IL-23IL-17AIL-18IL-22TNFIFNα, IFNβIFNγ
Genes (8): IL13 IL22 TNF IL17A IL1B IL18 IL10 IL6
